Paper: PMC12133578
Source: Rummagene, which extracts columns of genes from supplementary tables. Genes are given as human symbols even where the study used another organism, and not in the table's order.

Column: 41590_2025_2146_MOESM3_ESM.xlsx-2_BD_Rhapsody_probes-Unnamed_1
Genes (382): ADA, ADGRE1, ADGRG3, AIM2, ALAS2, ANXA5, AOC3, APOBEC3G, APOE, AQP9, ARG1, ARL4C, ATF6B, AURKB, AZU1, B3GAT1, BACH2, BAX, BCL11B, BCL2, BCL2A1, BCL6, BIN2, BIRC3, BLK, BLNK, BPI, BTG1, BTLA, C1QA, C1QB, CASP5, CBLB, CCL1, CCL13, CCL17, CCL19, CCL2, CCL20, CCL22, CCL3, CCL4, CCL5, CCND2, CCR1, CCR10, CCR2, CCR3, CCR4, CCR5, CCR7, CCR8, CCR9, CD14, CD160, CD163, CD1A, CD1B, CD1C, CD2, CD200, CD209, CD22, CD24, CD244, CD247, CD27, CD274, CD28, CD300A, CD33, CD34, CD36, CD37, CD38, CD3D, CD3E, CD3G, CD4, CD40, CD44, CD48, CD5, CD52, CD6, CD63, CD69, CD7, CD70, CD72, CD74, CD79A, CD79B, CD80, CD86, CD8A, CD8B, CD9, CEACAM8, CHI3L1, CHI3L2, CLC, CLEC10A, CLEC4D, CLEC4E, CMKLR1, CMTM2, CNOT2, CNTNAP3, CPA3, CR2, CSF2, CSF3, CST7, CTLA4, CTSD, CTSG, CTSW, CX3CR1, CXCL1, CXCL10, CXCL11, CXCL13, CXCL16, CXCL2, CXCL3, CXCL5, CXCL8, CXCL9, CXCR1, CXCR2, CXCR3, CXCR4, CXCR5, CXCR6, DEFA3, DEFA4, DOCK8, DPP4, DUSP1, DUSP2, DUSP4, EBF1, EGR1, EGR3, ELANE, ENTPD1, EOMES, EPX, F13A1, F5, FAS, FASLG, FCER1A, FCER1G, FCER2, FCGR3A, FCN1, FLT3, FN1, FOSB, FOSL1, FOXO1, FOXP1, FOXP3, FTH1, FUT4, FYB1, FYN, GAB2, GAPDH, GIMAP2, GIMAP5, GNAI2, GNLY, GZMA, GZMB, GZMH, GZMK, HAVCR2, HLA-A, HLA-DMA, HLA-DPA1, HLA-DQB1, HLA-DRA, HMMR, ICAM1, ICOS, IER3, IFITM2, IFITM3, IFNA1, IFNG, IFNGR1, IGBP1, IKZF1, IKZF2, IL12A, IL12RB1, IL12RB2, IL13, IL15, IL15RA, IL17A, IL17F, IL18, IL18R1, IL18RAP, IL1B, IL1R2, IL1RN, IL2, IL21, IL22, IL23R, IL25, IL2RA, IL2RB, IL3, IL31, IL32, IL33, IL33R, IL3RA, IL4, IL4R, IL5, IL6, IL7R, IL9, IRF4, IRF8, ITGA4, ITGAE, ITGAM, ITGAX, ITGB2, JCHAIN, JUN, JUNB, KCNE3, KDELR1, KIR2DL1, KIT, KLRB1, KLRC1, KLRC3, KLRC4, KLRF1, KLRG1, KLRK1, LAG3, LAIR2, LAMP1, LAMP3, LAP3, LAT, LAT2, LCK, LEF1, LGALS1, LGALS3, LGALS9, LIF, LILRB4, LIPA, LRRC32, LTA, LTB, LY86, LYN, MCM2, MCM4, MGST1, MITF, MME, MMP12, MMP9, MS4A1, MYC, MYO18A, MZB1, NAMPT, NCAM1, NCOR2, NCR3, NIBAN3, NINJ2, NKG7, NRP1, NT5E, PASK, PAX5, PCLAF, PCNA, PDCD1, PDIA4, PDIA6, PI3, PIK3AP1, PIK3IP1, PMCH, POU2AF1, PRDM1, PRF1, PSEN1, PTGDR2, PTPRC, PTTG2, QPCT, RGS1, RIPOR2, RNASE2, RNASE6, RORA, RORC, RPN2, RUNX3, S100A10, S100A12, S100A9, SELL, SELPLG, SLC25A37, SLC7A7, SNCA, SPP1, STAT1, STAT3, STAT4, STAT5A, STAT6, TARP, TBX21, TCF4, TCF7, TCL1A, TGFB1, TGFB3, TGFBI, THBD, THBS1, TIGIT, TLR2, TLR7, TLR8, TLR9, TMEM97, TNF, TNFRSF13C, TNFRSF17, TNFRSF25, TNFRSF4, TNFRSF8, TNFRSF9, TNFSF10, TNFSF13, TNFSF13B, TNFSF14, TNFSF8, TOP2A, TPSAB1, TRAT1, TREM1, TRIB2, TSPAN32, TXK, TYMS, UBE2C, VEGFA, VMO1, VNN2, VPREB3, VPS28, VSIG4, VSIR, XBP1, YBX3, ZAP70, ZBED2, ZBTB16, ZNF683

Column: 41590_2025_2146_MOESM3_ESM.xlsx-2_BD_Rhapsody_probes-Unnamed_3
Genes (92): AIF1, AIRE, ANXA1, AQP3, AREG, BATF, BTNL8, CCR6, CD83, CREM, ENG, EZR, FCRL3, FGL2, FOS, GATA3, GPR183, GPR83, HIF1A, ID2, IKZF3, IL10, IL10RA, IL10RB, IL11RA, IL12B, IL13RA1, IL13RA2, IL1A, IL1R1, IL20RA, IL20RB, IL21R, IL22RA1, IL22RA2, IL23A, IL27RA, IL5RA, IL6R, IL6ST, IL9R, ITGB1, ITGB7, KDM6B, KLF6, LGMN, LPP, MAF, MICA, MICB, NELL2, NFKB1, NFKB2, NFKBIA, NFKBIB, NFKBID, NFKBIE, NPM1, P2RX7, PIM1, PTGDS, PTPN2, RAMP3, REL, RELA, RELB, RGS2, RTKN2, S100A4, S1PR1, SBNO2, SCHIP1, SH2B3, SH3BGRL3, SHMT2, SLAMF6, SLC7A8, SOCS2, SRGN, TAGAP, TBC1D4, TNFAIP3, TNFAIP8, TNFRSF18, TNFSF11, TRAF1, TRAF2, TRAF4, TTC4, UBE2B, VPS37B, ZFP36
